Paper: PMC12492377
Source: Rummagene, which extracts columns of genes from supplementary tables. Genes are given as human symbols even where the study used another organism, and not in the table's order.

Column: ijmsv22p3906s1.pdf-1-SEC61B
Genes (22): CLU, COPS5, SERINC3, OS9, TPP1, FBXO17, KLHDC3, MAN1B1, PDIA5, RNF139, ERLIN2, TMED2, FICD, CALR3, ERP29, ERP27, PARK7, NIBAN1, KDELR3, UBE2J2, LRRK2, ADD1

Column: ijmsv22p3906s1.pdf-1-SEC31A
Genes (22): FBXO6, ALOX15, UBXN4, FGF21, ALOX5, NUPR1, AMFR, ATF6, PPP1R15A, UFL1, ERP44, ECPAS, GORASP2, SVIP, ANKS4B, GFPT1, TBL2, SIRT1, SDF2L1, FBXO2, FAF2, TARDBP

Column: ijmsv22p3906s1.pdf-1-ACADVL
Genes (21): ITPR1, ATP2A2, MAN1A1, ATF4, SERP2, JUN, LMNA, ATXN3, SULT1A4, MAP3K5, NCK1, EIF2AK4, NHLRC1, GET3, ASNS, DNAJB9, ATP2A3, NFE2L2, ATF3, MAGEA3, ATP2A1

Column: ijmsv22p3906s1.pdf-1-WIPI1
Genes (22): RCN3, NPLOC4, PPP2R5B, TMEM33, DNAJC3, ARFGAP1, PSMC6, YOD1, RNF121, ANKZF1, SELENOS, UGGT2, MYDGF, UGGT1, PTPN1, TRIB3, EDEM2, PTPN2, RHBDD2, PPP2CB, CCDC47, BAK1

Column: ijmsv22p3906s1.pdf-1-THBS1
Genes (22): THBS4, UBA5, BAG6, VCP, NR1H2, XBP1, RNF103, CHAC1, DERL1, UBE2G2, HSP90B1, MANF, TP53, TLN1, UFD1, UBXN8, UMOD, TMUB2, WFS1, TRAF2, TRIM25, ZBTB17

Column: ijmsv22p3906s1.pdf-1-USP13
Genes (21): TATDN2, DERL3, FBXO44, GOSR2, USP14, TMEM67, UBE4A, SEC16A, TMEM129, BRSK2, ATP6V0D1, RNF185, EIF2AK3, HERPUD1, VAPB, TMEM259, AIFM1, CUL7, PDIA4, CREB3L1, EDEM1
